Paper: PMC5552848
Gene lists read by software from the paper's tables and supplementary files (Rummagene). Names were converted to human gene symbols, whatever the organism studied; row order is not kept.

Column: 441_2017_2598_MOESM2_ESM.docx-0-Gene_Name
Caption: Waltham, USA and 3 μl primer mix with specific forward and reverse primers (Table **S1**)  (DOCX 13 kb)
Genes (6): IBSP, OSM, BGLAP, RUNX2, OSMR, GAPDH
